Paper: PMC11424873
Gene lists read by software from the paper's tables and supplementary files (Rummagene). Names were converted to human gene symbols, whatever the organism studied; row order is not kept.

Column: 8584015.f1.docx-4-Targets
Genes (20): ALOX5, CASP1, ELANE, FOS, ICAM1, IL6, JUN, MAPK1, MAPK3, MAPK8, MPO, NFE2L2, OLR1, PTGS1, PTGS2, SIRT1, TLR2, TNF, TRPA1, XDH

Column: 8584015.f1.docx-6-Targets
Genes (23): ALOX5, CASP1, ELANE, FOS, ICAM1, IL6, JUN, MAPK1, MAPK3, MAPK8, MPO, NFE2L2, OLR1, PARP1, PTGS1, PTGS2, SELE, SIRT1, TLR2, TNF, TP53, TRPA1, XDH
